Source: Rummagene, which extracts columns of genes from supplementary tables. Genes are given as human symbols even where the study used another organism, and not in the table's order.

Genes (10): CRACR2A FAAP100 FBXO46 ORAI1 ORAI3 PTGES2 RELT SLC1A4 STIM1 TRPC3
Column: 11011_2023_Article_1171.nxml--Gene
Caption: search-related optimization problems by performing biological operations such as selection, crossover, and mutation (John **1**)  Top 10 ranked genes associated with ORAI2 generated through genemaniaORAI3ORAI1CRACR2ATRPC3STIM1RELTSLC1A4FAAP100PTGES2FBXO46

Paper: PMC9942063
